Paper: PMC9201999
Source: Rummagene, which extracts columns of genes from supplementary tables. Genes are given as human symbols even where the study used another organism, and not in the table's order.

Column: Table_1.docx-0-List_of_qPCR_primer_sequences
Caption: the combination therapy significantly inhibited HCC angiogenesis and proliferation but promoted tumor apoptosis ( **Schematic Illustration**)  Both RFA and R848 can stimulate the production of pro-inflammatory cytokines and chemokines in tumor tissue, thereby stimulating the formation of anti-tumor immunity. The combination of the two treatments further promoted the expression of NK cell-related chemokines and cytotoxic lymphocyte-related cytokines, such as CXCL10, CXCL11, IL2, IFN-γ, TNF-α, etc., which drove lots of NK cells to infiltrate the tumor and enhanced the NK cell function. In addition, R848 inhibited tumor angiogenesis and promoted the apoptosis of liver cancer. As a result, the combination of RFA with R848 improved the anti-tumor immune response induced by RFA and significantly inhibited the progression of liver cancer. RFA, radiofrequency ablation; R848, resiquimod; DAMPs, damage-associated molecular patterns; IICSs, immunogenic intracellular substrates; APC, antigen-presenting cell; NK cell, natural killer cell  Click here for additional data file
Genes (11): CCL19, CCL2, CCL5, CCL7, CCL8, CX3CL1, CXCL10, CXCL11, CXCL9, IL2, IL6
